Paper: PMC2667126
Gene lists read by software from the paper's tables and supplementary files (Rummagene). Names were converted to human gene symbols, whatever the organism studied; row order is not kept.

Column: v1.xml-Table_I-Protein_markers
Genes (16): CASP2, CCNE1, CDH1, EP300, FN1, KRT18, MGMT, MSN, NME1, PGR, RELA, STAT1, STAT3, STAT6, TP53, XRCC6

Column: v1.xml-Table_II-Chemosensitivity_markers
Genes (9): GALNT2, KRT18, LEPROT, MMP2, OSBPL1A, PYCR1, TP53, TWSG1, TXNDC5
